Paper: PMC2779485
Gene lists read by software from the paper's tables and supplementary files (Rummagene). Names were converted to human gene symbols, whatever the organism studied; row order is not kept.

Column: pone.0008075.s005.doc-0-Human_MFH_Geneset
Caption: = 0.74; Normalized Enrichment Score (NES) = 2.09. C, Conversely, a human MFH geneset (**Table S4**)  Geneset used in Figure 1c was derived from Nakayama et al [10] using signal-to-noise metric comparing MFH versus control (other soft tissue sarcomas).(0.05 MB DOC)  Click here for additional data file
Genes (26): AHCYL1 ARFGAP3 ARPC2 ABL2 ARPC5 AP2M1 ANXA2 CAPZB ACTR3 CCNA2 CAP1 AURKA BAG3 BIRC5 ANXA7 ATP6V0C ADAM12 ANXA5 ALG3 BUB3 CALU AKR1B1 ASPM ATP6V0B ADRM1 MCUB

Column: pone.0008075.s005.doc-0-Human_MFH_Geneset_1
Genes (28): COPG1 CORO1C CD58 DR1 CRKL CKS2 CDC20 DAP CGGBP1 CYCS CENPA COMT CCNH CDCA8 CENPE DRAP1 DEK CDC45 CLIC1 DEPDC1 CMPK1 CEBPB CFL1 CREB3L1 CCNB1 CEP55 CCNB2 CDR2

Column: pone.0008075.s005.doc-0-Unnamed_2
Genes (30): GNG5 ENPP1 H2AZ1 HDGF GMNN FOSL1 FLOT1 ENO1 TMEM208 GLRX2 EEF1E1 FOXM1 GLRX EFHD2 HSPA1B HLA-DPA1 FEN1 GSTO1 EIF2S2 BPNT2 GSPT1 RNF19B ICMT HNRNPAB HPRT1 EVI2A HSPA1A GOLT1B HMMR GPSM2

Column: pone.0008075.s005.doc-0-Unnamed_3
Genes (29): MAPRE1 KDELR2 KPNA1 TUBA1B KIF4A MME LDHA KIF2C MAD2L1 MICALL1 MAPK1 MKI67 MCM4 MRPL3 KCMF1 MICB PLIN3 LGALS1 M6PR LPXN KDELR3 AIMP2 PCLAF LRRC59 MICAL2 MELK MIF MAGOH JOSD1

Column: pone.0008075.s005.doc-0-Unnamed_4
Genes (30): PSMD14 PSMA1 PSMC2 POLR2K PTP4A2 MYBL2 PSMD11 NANS PSMB2 NRBF2 PSMD2 NCAPG PGK1 PIGT PHC2 PKM PPP2CA NUP37 PSMA2 PLAU NOP10 P4HA2 MSN PDE4DIP POMP PLOD2 PSMA5 PFN1 PRDX1 MYH9

Column: pone.0008075.s005.doc-0-Unnamed_5
Genes (30): RPN1 PTTG1 SRM RRM1 TAF10 SDF2L1 SERP1 RER1 TAGLN2 RIPK2 RPP38 STK17A SH3GLB1 RRAS2 SERPINB8 SNRPA1 SMC4 RANBP1 RAB27A S100A6 SH3BGRL3 S100A11 TARS1 SIAH2 RAN SDC4 RRM2 SMS STK17B MAP7D1

Column: pone.0008075.s005.doc-0-Unnamed_6
Genes (20): TTK YBX1 UGCG GLRX3 THOC7 TFG UBE2L3 TNFRSF12A TPX2 YARS1 USP39 UBE2C TFRC UFD1 UCK2 TMCO1 VDAC1 TMEM50A TRAM2 TPMT
